Gene lists read by software from the paper's tables and supplementary files (Rummagene). Names were converted to human gene symbols, whatever the organism studied; row order is not kept.

Genes (9): ACVR1B, BRAF, CDKN2A, MAP2K4, RNF43, SF3B1, SMAD4, TGFBR2, TP53
Column: 41416_2019_704_MOESM1_ESM.docx-0-KRAS
Caption: was assessed by two specialist pathologists to confirm the tumour cellularity ≥20% (Supplementary Fig. **1**)  Supplementary material

Genes (8): ARID1A, ARID1B, KDM6A, PBRM1, ROBO1, ROBO2, SMARCA2, SMARCA4
Column: 41416_2019_704_MOESM1_ESM.docx-0-PREX2
Caption: was assessed by two specialist pathologists to confirm the tumour cellularity ≥20% (Supplementary Fig. **1**)  Supplementary material

Genes (9): ATM, BRCA1, BRCA2, MLH1, MSH2, PALB2, PTPRF, RPA1, STK11
Column: 41416_2019_704_MOESM1_ESM.docx-0-SLIT2
Caption: was assessed by two specialist pathologists to confirm the tumour cellularity ≥20% (Supplementary Fig. **1**)  Supplementary material

Genes (8): CDK6, ERBB2, GATA6, MET, MYC, PIK3CA, PIK3R3, SOX9
Column: 41416_2019_704_MOESM1_ESM.docx-0-MED12
Caption: was assessed by two specialist pathologists to confirm the tumour cellularity ≥20% (Supplementary Fig. **1**)  Supplementary material

Genes (9): APC, EPCAM, FANCC, MEN1, MSH6, PALLD, PMS2, RBM10, VHL
Column: 41416_2019_704_MOESM1_ESM.docx-0-FGFR2
Caption: was assessed by two specialist pathologists to confirm the tumour cellularity ≥20% (Supplementary Fig. **1**)  Supplementary material

Paper: PMC7078253
